Paper: PMC5733064
Gene lists read by software from the paper's tables and supplementary files (Rummagene). Names were converted to human gene symbols, whatever the organism studied; row order is not kept.

Column: Table1.docx-0-Gene
Caption: carried out in 96-well plates using primers specific for PLOD2, SENP5, EIF4G2, HMGA2, STRADB, TLK**1**  Click here for additional data file
Genes (7): TLK1 STRADB EIF4G2 SENP5 PLOD2 HMGA2 GAPDH

Column: Table3.docx-0-mRNA
Caption: the control. The delta Ct-values obtained in the experiments are shown in Supplementary Table **3**  Click here for additional data file
Genes (6): STRADB SENP5 TLK1 HMGA2 PLOD2 EIF4G2

Column: fphar-08-00906.nxml--target_mRNA
Caption: with these differentially expressed exosome-derived miRNAs and their target mRNAs are shown in Table **1**  miRNAs-mRNAs regulatory pathwaysHMGA2EIF4G2STRADBSENP5TLK1
Genes (5): STRADB TLK1 EIF4G2 HMGA2 SENP5
